Source: Rummagene, which extracts columns of genes from supplementary tables. Genes are given as human symbols even where the study used another organism, and not in the table's order.

Genes (19): RASL12, TNFRSF21, PER1, NEDD9, PHLDA1, ITGA10, FSTL3, PTK2B, LTBP2, GGT5, RPS6KA2, FAM107A, TRNP1, COL8A1, ZHX3, FKBP5, MXRA5, TMEM200A, AOX1
Column: nihpp-2025.12.31.696882v1.nxml-Table_2-Gene

Genes (20): OTULINL, CLSTN2, COL15A1, SAMHD1, AFAP1L1, ANGPTL1, CORIN, GALNT15, FKBP5, GLUL, APOD, AOX1, RASL11B, TSC22D3, ANKRD1, ITGA11, FAM107A, GPM6B, GPX3, SFRP4
Column: nihpp-2025.12.31.696882v1.nxml-Table_3-Gene

Genes (818): FAM20A, POSTN, LRRN4CL, TNS1, PDPR, PYGB, RAB32, CCBE1, GGT5, RETREG1, GALNT5, CAP2, GFRA1, POLR2M, BZW2, AQP1, ERFE, HAPLN1, RGS5, ADGRE5, ARL4A, GAS7, CHI3L2, DIRAS1, OCA2, ADK, EEIG2, MEDAG, SOCS5, ABCA6, NPR3, TLE2, CDH2, TMEM178A, PIK3R3, CDKN2A, SLC14A1, MMP11, GNG2, LPGAT1, SEPTIN11, CD9, GORASP1, DDIT4L, DRC3, IL6R, CARMIL1, SELENOP, LIMK2, YEATS2, UCP2, TNFAIP8, WBP1L, FRMD5, MYO1B, TFPI, HYKK, KLF13, PTMS, ARHGAP20, TWSG1, B4GALT6, SQOR, SPTSSB, SLC22A23, LDB1, CACNA2D1, PDE1A, UBA6, ADCY3, HPD, TSPAN13, RARRES1, NBPF1, CMTM6, ABCA1, AEBP2, BEX3, PGD, NRP2, TSLP, FBXO32, FSTL3, IP6K3, SDC2, SYTL2, LSP1, SYNJ1, SLC16A4, HTR2B, DAPK1, GOLM2, ABCC3, TRIM8, SYNE2, LAMA4, MFSD2A, IGFBP4, PATJ, PGM2L1, PLEKHG3, FZD1, RNF185, DENND2B, CYTH3, KCNMB4, CAAP1, SCNN1A, PLCB4, CYP4V2, ALCAM, ITPK1, LYPD6B, NETO2, ARL6IP1, MT2A, ARSI, MYPN, TRPC3, CCDC112, IER5L, AOX1, GRAMD2B, P4HA2, EVC, STK17B, ADAMTS15, SEMA3B, PIK3R1, PEAR1, CTSK, TMEM158, VIM, SYT12, GGT7, RNF152, TCF12, ERRFI1, MAPRE2, ADAM19, ZFPM2, CNN3, AHRR, SYBU, PPME1, TNS2, DUSP1, RPS6KA2, TLN1, RGMB, LMOD1, PLCE1, PERP, LNP1, RUNX1, AKR1C3, LRRC32, BRINP1, TEX2, ATP10A, PTPRG, GALNT12, BAG3, EMCN, CCND3, PCDH9, SAMD3, ARHGAP6, THBS2, COL13A1, TAGLN, CLCA2, GPD2, RAB3B, MAST2, SSB, SNCA, SLC26A4, PTHLH, RNF128, ITGB4, GNG11, LOXL3, MOSPD2, HPS5, DNAI3, PSD4, TMBIM4, HS2ST1, CREB3L1, MICU3, ANP32E, PLIN2, SRPX2, PYGL, PDE7B, MRPS6, GFPT2, AP3S1, PPP2R2B, ZNHIT6, ANKRD27, UNC13B, MTMR11, PITPNM2, LAMC2, SLC7A3, FGF5, PXDC1, OR51E1, PTK2B, TMEM106A, RCAN2, TMOD2, TRAM1, JCHAIN, MOXD1, HLX, DOP1B, NEDD9, DTX4, MYRIP, PRSS35, COL14A1, TMEM200A, SFR1, NT5E, CORO2B, EXPH5, TMEM268, VEGFA, KITLG, PITPNC1, AK5, ACTA2, FKBP5, ITGA2, MYCL, FOXC1, ENTPD6, SLC12A8, GLRX, ELAPOR2, FOXO3, TMEM35A, SLC12A2, GLIS1, ETFRF1, NNMT, PKIA, GARRE1, SOCS2, PLS3, SERPINA3, IFT140, EVA1A, DERA, BDNF, CHRNA5, IKBIP, STK38L, LTBP2, LMX1B, TMEM119, MXRA5, ITGB8, CALCOCO1, MCL1, SERTAD4, NR2F2, PPP3CA, PCLAF, ERBIN, PDE5A, GCHFR, CIMAP3, NUDT4, NEK10, DPP4, BCL2L1, NES, C11orf96, HS1BP3, SNX21, TMEM70, TBXAS1, STK32A, HEG1, PRPS1, LITAF, TMTC2, OLAH, LYPD6, GADD45B, DUSP5, NPNT, PPP3CB, RANBP9, COL8A1, PLK2, TRNP1, GRIK2, MAF, ACAN, ELOVL2, DOCK4, OMD, HINT3, CMTM3, SGIP1, ADH1B, FLRT2, FLNB, TKT, TCEAL3, PCK2, CRISPLD2, LRRC17, AHCYL1, STMN2, CD200, SLC2A12, LRP11, AKAP13, AHNAK2, CHAC1, LIF, CIT, APOL1, GPR162, CMTR1, TMEM229B, ZFP36, ZNF423, RAPGEF3, NCKAP5, KLF15, SERPINF1, RGS3, PRRX1, CTHRC1, INPP5A, BLOC1S6, TMEM130, SNX25, WNT5A, PXDN, ASS1, FAM107A, GPX7, CEP126, REV3L, CUEDC1, DTWD1, RAB11FIP1, DNAJB4, LACC1, REM1, GBP4, TOX2, ARHGAP22, MPP3, GPRC5B, HHAT, PLEKHA4, HSPB7, URB1, FZD4, IGFBP3, MICA, CAT, EFTUD2, ZHX1, MROH1, ATP8B2, GULP1, SEMA3A, SEMA3D, GDF15, MCAM, CDIN1, GPC4, SSC5D, SERPINE2, DCHS1, PLPP3, GUCY1B1, CXCL12, EPHB6, MIOS, FILIP1L, ADAMTS6, FRMD4A, SH3BGRL2, AFAP1L1, DUSP4, C1QTNF7, GAP43, MFAP4, MDK, SVIL, TOM1L2, TNIK, MORF4L2, TJP2, BDKRB1, SVIP, NREP, CCDC85B, POU2F2, PLXNA2, IRAK1, SULF1, TRIM47, THY1, SYPL2, LNX2, SUSD2, VCAN, BCL3, SLC7A8, GMNC, SERPINH1, RFLNB, TENT5C, JMY, YBX3, LXN, MAP7, ITSN1, NFE2L1, RSPO1, MEF2A, TAF4B, SLC1A5, INPP4A, RHBDF1, PDGFC, ACSS1, POLR1D, KCNK3, CFH, GRIA3, SLC16A1, ITPRIP, GALNT15, HERC3, AP1AR, FMO3, PTCH2, RAI14, BTN3A1, ASPN, ANXA1, APOD, CTIF, SINHCAF, DBP, LPAR1, NHERF1, GLUL, DACT3, PLEKHO1, PCSK1N, HS3ST3B1, NEFM, HDAC7, KCNK6, RAB12, LHFPL2, RTN1, GABRB1, IRF2BPL, PITX1, UBR4, NAMPT, ETV1, RXRA, ECM1, CLGN, TENT5B, IQGAP2, MARCKSL1, ARL4D, ARL4C, UBAP2, CSGALNACT1, AP1S2, CDH6, SCN9A, PGRMC1, FAM241A, ACLY, HPS3, ERICH5, ITGA10, HMCN1, PPP3R1, WNK4, SOX4, SMC2, DHCR24, DORIP1, RIN2, PRKCA, JAM2, SGK1, KIF4A, ANKMY2, MYO10, PTGR1, NOTCH3, MT1F, SETBP1, FAM124A, IER3IP1, GLIS3, C1orf21, COL11A1, FAM120AOS, PKP2, MET, PKIG, KCNB1, STC1, IMPA2, SESTD1, DEPDC1B, ABHD3, DLGAP5, KCNE1, KLF5, B3GALNT1, PIEZO2, TPD52L1, OGN, UBE2D1, MTHFD2L, NFE2L2, FXYD5, CKB, LURAP1L, NET1, TRAPPC4, SPOCD1, TRMT9B, GOLM1, C2CD3, ALX4, FDPS, MMP2, COL17A1, EXTL2, ERGIC2, KCNN4, CCND1, IL17RD, CACNB2, MOB1B, PHLDA1, CBS, MAP1B, RBM24, CTPS1, GNG12, FBLIM1, MBOAT2, SOX9, RNF144A, RHNO1, MMP24, KHDRBS3, KIF5C, TSC22D3, CUL4B, MAOA, PER1, CCDC88A, DCBLD2, WNT2, NFASC, GPR176, LDLR, SLC4A11, SLIT2, CHRM3, CNTN1, EGR1, NKD1, TMEM87B, PI16, NFKBIZ, DAAM2, FMO1, HEBP1, PCDH10, RCC1, NR3C1, CALCOCO2, NR4A3, PRPSAP1, SLC4A7, JUND, ZNF799, STC2, ELOVL6, ADAMTS5, HS3ST1, BTRC, CPNE8, SLC44A1, SARM1, JPH2, MEF2C, TNPO1, CPED1, PER3, TMSB4X, SPATA13, PTGIS, SERPINE1, LUM, CHST15, DDIT4, B3GALT2, GASK1B, MCHR1, TMPO, RASL12, TCEAL4, CHEK2, PROS1, DNM1, PAMR1, SMIM14, FPR1, TSPAN3, AKR1C2, PPL, ANGPTL4, NHS, ANXA2, SHISAL1, WNT5B, ANXA10, TSC22D1, ANOS1, ARL1, ZHX3, BACE2, ATP2B1, ATP8B1, ADAMTSL4, HOPX, KIFBP, UGP2, SFRP4, SNCG, FST, EHD3, DUSP10, BMPR2, FBN2, TRIM68, TAF8, RFK, ADAM33, RTL5, CYSLTR1, CAVIN3, GLS, LDHA, CNOT12, FAS, GPR153, FRAS1, MMP16, NID1, ITGBL1, HSPA1A, EMB, BMAL2, COL12A1, HSPB1, DLG1, PID1, RAP2B, SEC14L2, STIM2, SERPINI1, ID4, GREM2, JADE1, NTM, KCNN2, DPYSL3, NRXN3, PDZRN4, LMCD1, EXOC6, TBC1D8, CELF2, ANK3, SCG2, PARM1, ZNF804A, TNFRSF21, PIGH, CPPED1, LRIG3, BAALC, ESM1, MRAP2, HIC1, KLF9, MXI1, FZD6, WDFY2, EGR3, METTL9, PDGFRB, SAP30BP, VDR, WNT8B, WWTR1, TAGLN3, SEPTIN4, PLEKHO2, CUTC, VCAM1, LCNL1, CXADR, ADARB1, PLPBP, ITGA5, DIPK1A, ARMC8, SSX2IP, RUSC2, DDB1, ALPK2, OLFML1, BGN, RHOB, RNF112, SCD, E2F7, ACKR4, TGFBI, F3, MYOC, FAM13C, SDC1, STMN3, NAV1, TP53I11, GALNT1, TGIF1, DMD, HSD11B1, EVA1B, BPI, PPP4R4, ARHGEF9, CERS6, NFKBIA, CAB39, DOK6, GLIPR1, ATP2A1, RNF41, NMT2, SAMD5, TXNRD1, CSGALNACT2, RAPGEF1, HHIP, IFNGR2, ZCCHC24, PDK4, JCAD, GPER1, HIPK2, MICAL2, BCAR3, RDH10, ACSL1, NDC80, DDAH2, YAP1, SOCS6, CLTCL1, ALDH4A1, EDIL3, MEST, SWAP70, CAMK1D, PYGM, ETNPPL, KCTD12, TNFRSF11B, BMP2, COL8A2, MAP4K3, IL34, ANKRD6, SLC39A10, TM4SF1, PLXNA4, RHOJ, KRT18, FCHSD2, KIAA1217, PLCG1, ANGPTL7, ABTB2, HABP4, SVEP1
Column: media-1.xlsx-SuppTable3_TM2Days_HighConfDEGs-ID

Genes (822): MAPRE2, HS3ST3B1, MET, HTR2B, RASL12, PAMR1, TMEM119, ARL6IP1, ARHGAP20, MICU3, ACSS1, ZNF799, MYCL, BZW2, WNT5B, LUM, DUSP5, FLRT2, ITGA5, CTPS1, MAP1B, DDB1, IL6R, MXI1, TRMT9B, B4GALT6, UCP2, RHBDF1, CHEK2, MCL1, PPP4R4, TMEM268, HAPLN1, TGFBI, ITPRIP, BMP2, ENTPD6, APOL1, NMT2, HHAT, CAAP1, CPED1, PTPRG, SERPINA3, SYNJ1, ATP2B1, ITGB8, SLC12A2, PDE7B, CAMK1D, CIMAP3, SAP30BP, LXN, RETREG1, ACAN, HSPA1A, HPS3, ANXA1, KIF5C, ECM1, LDLR, BCL2L1, PLXNA4, LIMK2, MOB1B, MFSD2A, PRSS35, PLEKHG3, TMEM35A, LRRC32, FRMD5, RTN1, IL34, SLC7A8, CNTN1, DEPDC1B, PATJ, RASL10B, BAG3, NCKAP5, ASPN, PKP2, SEC14L2, ETV1, IQGAP2, GLIPR1, TLE2, BDNF, NPR3, TMOD2, PLIN2, SAMD5, HYKK, UBA6, ARL4A, NRP2, TNIK, LOXL3, MICAL2, RGMB, GASK1B, BRINP1, SLC16A4, CHRNA5, CACNA2D1, GABRB1, ANXA10, RHNO1, HSPB7, YAP1, CIT, PITPNM2, HHIP, ITPK1, PTHLH, TAF8, SMIM14, ZNF804A, AK5, ALCAM, YEATS2, PKIG, RAB12, DCHS1, TMEM70, PCK2, TNFRSF11B, MT1F, TNFAIP8, NHERF1, HDAC7, PHLDA1, PI16, HINT3, GARRE1, CSGALNACT1, FOXO3, ELOVL2, TRIM47, DDIT4L, NFKBIA, NNMT, ZNHIT6, COL8A1, HMCN1, MDK, LRIG3, KLF9, LRRC17, SERPINE1, NR2F2, LYPD6, ADK, SARM1, SGK1, FRAS1, HEBP1, NR4A3, EDIL3, TAF4B, VCAM1, KHDRBS3, CDKN2A, ELOVL6, AKR1C2, DOP1B, CUL4B, DLG1, ZHX1, SFRP4, EVA1A, FSTL3, MYOC, TNFRSF21, IP6K3, NPNT, GFPT2, IKBIP, RTL5, EVC, TMEM106A, ETFRF1, PIK3R3, SLC14A1, PARM1, THY1, PPME1, PEAR1, ARHGAP22, P4HA2, RAB11FIP1, PIK3R1, ABCC3, TMEM130, PIGH, SULF1, TCEAL3, JADE1, CERS6, CNN3, MCAM, PDGFRB, PLK2, ANKRD27, LAMC2, BDKRB1, CORO2B, SOX4, TNPO1, ACLY, IER5L, BGN, SAMD3, MAP4K3, SFR1, KLHL23, PSD4, CREB3L1, TCF12, TAGLN, CACNB2, GMNC, SLC12A8, TXNRD1, ITGA10, PYGL, AQP1, COL13A1, FZD1, ERICH5, RGS3, SYT12, PLEKHO1, CCDC112, PROS1, POLR1D, EEIG2, CUTC, FGF5, GULP1, LMX1B, HEG1, ANGPTL7, STMN2, TBXAS1, WDFY2, AHCYL1, SEMA3B, TPD52L1, MRAP2, SELENOP, PCLAF, FAM13C, ERFE, F3, WNK4, NET1, AP3S1, EVA1B, TMTC2, BCAR3, OLAH, REV3L, GCHFR, CAP2, BAALC, EXPH5, ITGBL1, PGM2L1, RXRA, PRPS1, C2CD3, GPC4, GLUL, REM1, NTM, OCA2, SEMA3A, LNP1, GOLM2, TOX2, TM4SF1, ATP8B1, CPNE8, SCN9A, CAB39, RUSC2, MROH1, SINHCAF, MEST, RSPO1, UNC13B, PIEZO2, DAPK1, PLCE1, ANKRD6, DAAM2, RNF112, SH3BGRL2, POSTN, DPP4, JAM2, STMN3, GGT5, LDHA, TMEM87B, RCC1, STK32A, SLC16A1, CEP126, GLIS3, KCNMB4, CLTCL1, TSC22D3, OGN, NATD1, KLF13, ANK3, MYO10, DERA, UBAP2, RAP2B, CTHRC1, NAV1, LPGAT1, BLOC1S6, SSB, RNF41, MMP11, FLNB, PTK2B, ERBIN, SDC1, RNF185, NT5E, GAS7, LNX2, DOK6, ACKR4, SLC26A4, GRIK2, AP1S2, AKR1C3, MYRIP, MMP2, HERC3, PLCG1, ATP2A1, FST, TFPI, IGFBP4, NID1, RAI14, EMB, PPP3CA, ID4, RNF128, GLRX, GLIS1, DTX4, SLC2A12, MFAP4, SNX21, TMEM158, UGP2, FAM124A, MPP3, BACE2, AHRR, FAM20A, KCNN2, VDR, FBLIM1, MICA, C11orf96, ESM1, DPYSL3, B3GALT2, GGT7, PPP3CB, TENT5B, KCNE1, CDIN1, SPTSSB, NFASC, FXYD5, PDGFC, MCHR1, KIAA1217, PLXNA2, SQOR, ZFP36, PTCH2, LMCD1, SNX25, PERP, SSX2IP, MMP24, SNCA, TAS2R14, GPR176, NETO2, TNS1, MIOS, NBPF10, CMTR1, NR3C1, LPAR1, GNG11, CTSK, SVEP1, MYO1B, RBM24, DUSP10, HPS5, PID1, GDF15, RIN2, ZFPM2, CHAC1, SWAP70, KCNB1, DNM1, ADAM19, ADAM33, ITGA2, DIRAS1, JMY, SLC44A1, FZD6, NBPF1, ALPK2, ADAMTSL4, NEDD9, ITSN1, PER3, RHOJ, SSC5D, OMD, RAPGEF1, MAOA, FILIP1L, PCDH10, DMD, LMOD1, TLN1, KIFBP, LURAP1L, AFAP1L1, BTN3A1, AHNAK2, PCDH9, ATP8B2, DORIP1, RPS6KA2, POU2F2, SHISAL1, RCAN2, CAVIN3, KLF5, PLPBP, DLGAP5, GRAMD2B, PYGB, WNT5A, DUSP4, SEMA3D, HSPB1, CBS, APOD, SERPINI1, FAM241A, SOCS2, PER1, JCAD, ADCY3, KCNN4, COL12A1, LRRN4CL, CMTM3, NES, CHST15, ARHGEF9, PXDN, GPR153, MTMR11, BMPR2, ACTA2, LDB1, TWSG1, SVIP, THBS2, ABTB2, DBP, DNAJB4, NREP, BPI, SLC22A23, GAP43, RNF152, BCL3, SCNN1A, PDE5A, PTMS, SETBP1, COL11A1, MOSPD2, CFH, HIC1, STC1, TRAM1, CCND1, FZD4, CYTH3, AEBP2, MRPS6, CELF2, ARL1, RAB3B, GNG12, EMCN, ZHX3, ITGB4, COL14A1, C1QTNF7, GRIA3, MAF, ANXA2, TEX2, CALCOCO1, CD9, FMO3, IRAK1, PLS3, RDH10, SLC1A5, CLGN, DUSP1, MORF4L2, MEF2C, NEFM, FAM107A, GREM2, NRXN3, ARHGAP42, FBXO32, EGR1, PPL, ATP10A, HS1BP3, VEGFA, GALNT15, PITPNC1, LHFPL2, TMSB4X, EXOC6, GNG2, CD200, MACF1, LITAF, FAS, HOPX, HIPK2, ABCA1, OLFML1, DENND2B, FOXC1, YBX3, UBR4, CLCA2, ARSI, CHI3L2, SCG2, GPER1, DHCR24, INPP4A, PRPSAP1, METTL9, EGR3, PDPR, CXCL12, ARHGAP6, STIM2, STK17B, IFT140, CHRM3, RNF144A, CAT, LTBP2, COL17A1, JCHAIN, CCBE1, LSP1, KCTD12, SPOCD1, SYPL2, TNS2, SRPX2, URB1, FRMD4A, IL17RD, WWTR1, SOX9, GALNT12, PDE1A, KITLG, GBP4, CCDC85B, RARRES1, CDH2, ELAPOR2, IMPA2, ADH1B, LRP11, NDC80, SOCS5, SESTD1, HSD11B1, CALCOCO2, PRRX1, FKBP5, DRC3, SERPINE2, ANKMY2, HS2ST1, UBE2D1, AP1AR, TRAPPC4, IFNGR2, MXRA5, MOXD1, TENT5C, PITX1, PYGM, ANGPTL4, MBOAT2, PPP2R2B, SGIP1, LIF, RFLNB, FPR1, SDC2, TRIM68, KIF4A, TAGLN3, EXTL2, TMEM178A, AOX1, GPR162, JPH2, COL8A2, LAMA4, PLEKHO2, CPPED1, CKB, GFRA1, PDZRN4, CYSLTR1, MT2A, DTWD1, PXDC1, RUNX1, ETNPPL, PTGR1, NHS, ALX4, PTGIS, CTIF, GOLM1, HPD, TSPAN3, LACC1, DACT3, PGD, ADAMTS5, SYTL2, VCAN, GPX7, CXADR, ARL4D, SOCS6, TMEM229B, ADAMTS15, SERTAD4, PLPP3, RFK, JUND, ACSL1, HLX, STC2, KRT18, CMTM6, PRKCA, RANBP9, TCEAL4, ASS1, TSLP, GORASP1, SNCG, GPD2, EHD3, PLEKHA4, HABP4, GALNT5, IER3IP1, NAMPT, DDAH2, LYPD6B, SYNE2, TSC22D1, C1orf21, SLIT2, EPHB6, ARL4C, SLC7A3, NFKBIZ, VIM, TOM1L2, TJP2, CNOT12, NFE2L1, PPP3R1, PCSK1N, IGFBP3, CSGALNACT2, ERGIC2, TRPC3, SCD, GPRC5B, SLC4A7, GUCY1B1, KLF15, TMPO, RHOB, SERPINH1, GADD45B, DDIT4, NFE2L2, FDPS, STK38L, SLC4A11, RAB32, MEF2A, PDK4, ANOS1, SMC2, TRIM8, KCNK3, TGIF1, PKIA, CRISPLD2, AKAP13, WBP1L, ABHD3, PLCB4, MAP7, TMEM200A, INPP5A, B3GALNT1, SLC39A10, SYBU, NEK10, TBC1D8, SUSD2, ZNF423, GALNT1, MAST2, CCND3, BMAL2, NKD1, EFTUD2, MTHFD2L, SERPINF1, DOCK4, TMBIM4, MARCKSL1, NUDT4, WNT2, DNAI3, CDH6, ADARB1, ZCCHC24, ADAMTS6, TRNP1, BTRC, MMP16, FBN2, SPATA13, MYPN, ARMC8, OR51E1, CUEDC1, KCNK6, FAM120AOS, RAPGEF3, DCBLD2, FMO1, POLR2M, E2F7, NOTCH3, PGRMC1, LCNL1, ANP32E, ALDH4A1, ABCA6, FCHSD2, TSPAN13, CARMIL1, IRF2BPL, BEX3, SVIL, TKT, HS3ST1, WNT8B, MEDAG, TP53I11, CCDC88A, ERRFI1, RGS5, DIPK1A, CYP4V2, GLS
Column: media-1.xlsx-SuppTable3_TM2Days_HighConfDEGs-symbol

Genes (1957): ITGA4, CACNA1C, PDPN, RAP2B, CNNM2, AARS1, PLPP3, RASL11A, TNFSF13B, HSPB7, CBLB, THAP7, CFH, CMKLR1, SELENOP, PFKFB3, GDF5, PCK2, SPATA18, NAALADL2, ALDH1L2, BICD1, MARCHF10, SOX4, CCDC85C, TM2D2, RUNX1, STK11, CAVIN3, FAM167A, PKP2, SERAC1, BNIP3L, SPRYD7, ATP9A, ATP5MC1, MFSD2A, RAB11FIP1, NFE2L2, ANTXR1, STEAP1, ASS1, TCF12, BOK, SPTSSA, LMNA, CCNE2, LRRN3, TANK, PIDD1, SLC1A4, LRP3, EPHB3, ZCCHC14, CTIF, PYCR1, ARRDC2, PENK, TRIM38, RAB9A, ADAMTS12, RPL22L1, RALGPS2, SULF1, SMARCD2, ATXN2L, MAZ, TNFRSF21, PLPP1, STEAP2, CILP, ITIH5, TCEAL4, SSH1, CDC37L1, LAMA2, MINK1, MMP11, ABCB4, TGFBI, EHBP1L1, PRDX3, QPRT, HMCN1, HIPK3, ACSS2, COLGALT2, SYNPO, AOX1, FER1L6, KCTD3, ELN, TTC3, ZFP36L2, CCDC148, PCNX2, JPH2, INHBE, SMAD6, HERC3, MFGE8, PDIA6, TRIB3, PSD3, CMTM6, PGPEP1, TNFRSF19, GPC6, GRAMD1C, SH3BGRL3, IRF2BPL, STRADB, CLSTN3, PRRG3, DISP3, THBS2, GPR37, ANKRD29, PSIP1, JMY, MOB3B, PAPSS2, CLIP2, PAWR, ARHGEF26, LARP6, LSAMP, KCNE4, DCHS1, SLC22A3, SGCG, IL1R1, BTBD19, SLC9A8, ANGPT1, PPP5C, SNAI2, MYO1D, CENPK, ZBTB16, DIXDC1, CEBPD, ADH1B, HMMR, TACC1, SLC6A9, CTPS1, ADGRD1, CCDC92, ADM2, BDKRB2, PNRC2, EBF1, ISM1, TSHZ1, PRKG1, PHGDH, SPEG, TTF2, CUTC, AP3M2, IFI44L, PLAAT4, TSHZ3, MTHFD1L, MFAP2, GUCY1A1, HIPK2, PPP1R12A, DSTN, IL17RB, NTNG1, SPIN1, RASL11B, YIF1B, PKP4, KDSR, ALDH2, CDK15, SORCS2, HMGA2, DEGS1, TP63, NBPF1, GALNT15, GPRC5A, NFIX, PRDX6, FABP4, WNT2, MCOLN1, PHF1, MXRA5, HRH1, LMX1B, MX2, HSPA9, AHRR, PRELP, CYP24A1, KCTD9, SRI, TMEM106C, CPXM2, GLIS2, PPM1B, CARMIL1, ABCC2, DLGAP5, CHN1, SPTLC2, CPXM1, COL4A1, HERPUD1, CNTNAP1, LARP4, SSBP3, PALMD, RFNG, ADAMTSL1, HSD17B11, CCDC68, LTBP1, TBXAS1, ABCA9, CPA4, DTX3L, PLEKHG4, EZR, NFE2, AEBP1, PLOD2, IL34, DYRK1B, B4GALNT4, MT1X, SNX30, RARRES2, FRRS1L, CLIC2, PRSS12, VCL, SLITRK1, CLCA2, MAMDC2, RGCC, GDF15, EIF1, PRODH, LDLRAD3, MAPK14, CTSL, TNFAIP3, GASK1B, ULK1, ARAP1, PCED1B, SEMA3A, SLC14A1, RFX2, FRMD5, GALNT14, ADGRA2, PPP1R12B, DEPTOR, ARLN, OTULINL, EDEM2, AKR1C2, DIO2, TGFBR1, LGALS1, CIRBP, MELK, SEMA6C, PCGF5, KLF15, CTHRC1, TRNP1, TRIM8, ACSS1, SESN2, EFHD1, SDC1, SSH2, SLC7A7, FAAP100, SCD, ARHGAP42, TNFSF10, CSRP2, HDAC9, GLG1, TNFSF18, SCRN2, MYH9, PDE7B, KRT16, NOP56, DKK1, HECW2, CHST7, AKAP12, B4GALNT3, PTX3, PTH1R, TPM4, TMOD2, POU2F2, TNIK, NABP1, ATP8B1, SF3A2, SRGAP3, TRO, SALL2, SHMT1, HMGN3, FRY, COL13A1, MMP2, SLC38A2, ISYNA1, SYNE3, SERTAD4, SEC14L2, IVNS1ABP, BCAM, TLR4, GALNT10, ARHGAP28, EPHB6, MACIR, TCEAL1, PLPP5, ENDOD1, STARD4, F3, ADRA1D, CDKN2B, TM4SF1, HLA-B, MTSS1, VIM, CEP170B, MKI67, TSPAN2, ARL4A, PPM1E, SH2D4A, EVC, DHRS1, TRPM3, FLNC, SLC7A5, MTOR, MYC, MGST2, RPS6KA2, TMEM200A, GAB2, PKIG, SH3RF3, LHFPL6, ARSI, TENM3, RAB40A, DAB2IP, APOL1, UGCG, CEBPG, TTC28, MT1E, PLA2G2A, LUM, PLXDC1, LMO3, CHAC1, SH3RF2, EML5, CORO2B, KAZN, CEP55, SMAP2, ING2, SPARCL1, INTS6, MDFIC, CPAP, TMEM98, SOCS3, TNXB, HIGD1A, SLC7A6, EDN1, CHST15, DCLK2, PITPNC1, TMEM45A, HMGB1, ZFAND3, NDUFAF3, DGKI, FCRLA, TMEM245, MCM10, KLHL5, APBB2, MAT2A, HPS5, NOTCH3, FARP1, SLC31A2, LAMB2, LRP5, NCKAP5, NHSL2, RWDD4, B4GALT1, PHACTR2, ARSL, S1PR3, SREBF2, FHL2, TM7SF2, UQCRC1, NCAM2, HSPA4L, MYPN, OCA2, MIS18BP1, KDM6B, PPP1R26, CPE, AMIGO2, GYS1, NFXL1, HMGB2, ABI3BP, USP53, PACSIN3, HMGA1, APOL3, FHOD3, RSPO3, BRIX1, TMEM132A, DOCK11, RIMS3, KCNH5, MATN3, SLC35F2, SLC25A23, VIT, TMEM106A, PCDH19, APOB, FABP3, ERVMER34-1, PNP, PGK1, IL32, ACTA2, USP46, PELI2, LPIN3, VSTM4, OLFM2, TCEAL9, ADRA1B, TGFBR2, PPIP5K1, ENPP5, RPP40, FOXO3, ADAMTSL3, FDXR, CORO6, SEC61A1, GLCCI1, HSPA6, SLC7A14, COXFA4L2, IGDCC4, SH3D19, ITGA3, METRNL, TMEM50A, ANO10, VSIR, ZNF827, PABPC4L, BAMBI, GAS7, EBPL, HNMT, EMC7, ADAM9, HCFC1R1, CDH13, TGFB3, VAT1, MAP2K6, ETHE1, TMEM192, NUSAP1, ATXN1, AIG1, CNST, SEPTIN4, NPL, ABCA6, FOLR1, SLC7A2, GAP43, NFIA, TUT7, YWHAH, LRSAM1, SLIT3, TARS1, SYTL4, JUNB, TBX18, ATP1B1, MEX3B, CLCN4, OGFRL1, SDC3, ITGA8, WNT5A, SMG6, ZHX3, SLC40A1, COL22A1, RTL5, CCNA2, ANGPTL4, SLC4A4, TSHZ2, JPT1, EXOC6, ADORA1, HACD1, FKBP9, ADAMTS8, IMPA2, JAK2, MARS1, SELENOM, RARG, HHIP, HSPG2, STAT5A, THSD4, C3, DLG3, PCBD1, OLFML3, SOX13, PIEZO2, GREM2, FAM171A1, ELAPOR2, MGST1, FIBIN, RARRES1, CDC20, FHDC1, BCL2L1, ST3GAL2, ENO2, TFEC, SLC44A1, ABHD3, MCTP1, PSRC1, JADE2, HGF, PDE5A, DUSP10, PAPPA2, PACS1, OLFML2B, RAB6B, SLC17A5, CYP39A1, NID1, PALS2, TMEM35A, SLC12A8, CPZ, NUF2, NEDD4, TMTC1, ATF5, ME3, IL7R, FBXO32, FBXO30, ROR2, PTK2B, ABHD5, FPR1, SHCBP1, PRSS35, PRKAR2B, PCYOX1, ZBTB1, TCEAL3, VEGFA, ADARB1, PLEKHG5, MRPL24, NGF, ITGA10, ACSL1, SMPDL3A, HSD17B4, IRAK1, LDB2, NHS, CADM1, ANK2, SERPINE2, P4HA2, TNFRSF10C, CERS2, SAMHD1, CSTF2T, TFAP2A, DUSP1, HLF, ENG, PRSS23, ABCA2, MRPL49, ARHGAP26, CAND2, GARS1, OSBPL5, ALCAM, ZMAT1, PREP, RNF207, ZNF536, FILIP1L, LBH, EGFL6, CDCA8, PFN2, LRRC15, PISD, C7, TSLP, RASSF9, TMEM130, TMT1B, CA13, ARMCX6, GRIP2, PLCB4, ALPK1, ARID5A, CES1, ARHGAP20, PTCH1, SRM, ARMCX2, KIF23, DIMT1, GPRASP1, PRKAG2, MDK, METRN, PCDHGA10, RAB3B, PTGFRN, CAVIN2, HIVEP2, JDP2, PPP1CB, ADH4, MOB1A, LRRC2, NREP, ANKRD1, DEPDC1, SS18L2, FLVCR2, LNX1, MYH10, EHMT2, NCAPH, S100A4, MTMR11, DOK5, NPTX1, CACNB4, PLAT, FUCA2, FST, KIF20B, ABCA8, PRG4, RHOBTB3, MET, HES1, BMAL1, RGS7, FZD2, PREX1, GLRX, PTGS1, IL6R, DPYD, ROCK1, CENPE, PPP2R5A, MIGA1, FAM107B, PRMT2, LPAR1, ARSK, CCN4, A4GALT, AP1S2, PLAAT3, G3BP1, CPM, EXT1, TMEM165, SPECC1, PXK, CKS2, HAUS6, GRAMD2B, MTMR10, FMO5, KLF9, EDEM3, AHNAK2, DRC11, AMMECR1, FNDC3A, NYNRIN, MACROD2, ZNF365, SIGMAR1, CRYL1, NIBAN1, JAM2, LIPH, MAP3K7CL, SEMA6D, EPDR1, PPM1K, MMD, TRPC6, TPX2, SIGLEC15, PIK3R3, TFEB, HIC1, CCPG1, PPP4R4, MBD6, ALDH1L1, KLHDC7B, EEIG1, ZBTB18, DHX15, CCN5, DDIT4L, ERGIC1, TFPI, EPRS1, UBR3, P3H3, SPCS3, CELF2, MAD2L1, PAMR1, STON1, PPARGC1A, PRC1, CA12, KIF18B, MN1, CPPED1, DPP3, MKNK2, RIPOR3, PLIN2, CNOT8, KLHL29, CCDC13, SLC35D1, THRB, APOL2, MMP15, ACER3, MTCL1, SQOR, SSTR1, RNF187, ID4, PCOLCE, USP11, RHOJ, F2RL2, SCARA5, UBL4B, CP, SERINC1, SLC26A6, RHOBTB1, BTN3A3, C1QTNF2, THBS3, CHDH, UBE2E1, BBS10, ADGRG2, SRPX, ITGA11, NPTXR, ACSL4, DDIT4, PSG5, LGMN, CHPF, KIF20A, LAMTOR5, PIK3C2A, NR3C1, PTPRB, KLHDC8B, IGF2BP2, CDC42SE2, GSTT2, KCNIP4, GK5, FGD4, KCNE1, APLN, TJP2, RELN, TMEM65, MEGF8, KIT, ARHGEF3, AKR1C3, SOX9, RAI2, CAVIN4, FAXDC2, KCTD16, ADAMTS2, ROR1, XAF1, AKR1C1, PLXNA2, TSPAN11, LAMB3, SUN2, EXOSC6, PTK7, TENT5B, NTM, FZD4, CCDC9B, AK4, CNIH4, SYNE2, CLDN11, C1orf198, RGS3, DDAH2, PRX, RACGAP1, DAGLA, GPM6B, PDZRN3, PDGFRA, RFLNB, SFPQ, C1QTNF1, RHBDD2, FOXP1, MAP4K3, TCF3, MTERF2, PLXNC1, ZNF395, CCN1, CXCL1, UACA, HIF1A, PI16, NLN, NOP16, AASS, DNAJB4, RAB11FIP2, KNL1, CLEC2B, SETMAR, GRIA1, RTKN2, RASD1, CTSB, GSN, CD34, CMBL, MAN1C1, SYNPO2, CRLS1, RAP2A, MTRF1L, NDUFS5, CCDC80, VASN, COL6A2, CLIP1, RASGRP3, NFKBIA, NADK, EVA1C, MAOA, H1-0, NNMT, DMD, KCNT2, PTEN, ADAMTS1, OSR2, DUSP6, ADCY4, LEPROT, PRKG2, COL6A6, SCUBE3, TNS3, FAM168A, FAM107A, CAT, SMO, SIX1, PCSK9, NLRP1, RBL1, FSTL3, RAN, RIMS4, MAPRE3, DARS2, CALCOCO2, IRF1, SMOC1, PTGER2, CARS1, HACD2, DPT, LEPR, ERG, QRICH2, PHLDB3, DTNA, OTOGL, PDLIM7, RAB8B, LACC1, SAMD9L, CHEK2, PTPRF, UBE2H, KIF4A, CYFIP2, UTP23, ERO1A, SYNJ2, PTPN11, WNT2B, IL17RD, NEDD9, KIFC1, COL24A1, SRPX2, CHEK1, SACK1D, TAPBP, SLC16A12, TCF7L1, STS, FOXN2, CD55, MYBL2, SLC8A1, ADAM12, EMP1, CAV2, PDP1, CASP1, PER1, RBL2, RBBP8, CCBE1, NDFIP1, IFNGR1, SECTM1, DAAM1, KRT8, RCL1, ALPK2, B3GALNT1, EPS8, IER3, NISCH, ICAM1, CD200, GLMN, ARHGAP11A, MID1, GRIN2A, DNM1, NEK2, EVA1A, LTN1, MAN1A1, PBK, ADAMTS6, FRAS1, BEX3, OGN, TRAK1, PIK3CA, B3GALT2, SYT7, BDNF, GNPNAT1, TMEM123, NCAPG, EML4, ADRA2A, FAM13C, SAP30, ABAT, IGFBP4, GPD1L, CXXC5, P3H2, CRISPLD2, TMEM64, NAV2, RAP1A, DHCR24, MT2A, ACACB, PHOSPHO2, ELL2, UAP1, FOLR3, UTP3, DPYSL3, KLF6, EYA1, ANGPTL1, NR4A3, TNFRSF11B, LMOD1, LRRN2, SESN1, RAB20, HEBP2, KY, ZNF512B, FBLN5, CACNA1G, ALG5, IQSEC1, PMEPA1, CHRDL1, GPX4, DUSP5, CDH4, GPSM2, ADAMTS15, GATA2, TINAGL1, TRANK1, SLC36A4, FMO2, BBC3, ANGPTL7, PCDHGC3, CCNB1, HUNK, APLP1, VSIG10, CIT, ZEB1, KIF13A, MAT2B, EDIL3, FLRT2, KCTD7, GPN3, ELOVL6, GPRASP2, SYNGR2, CYB5A, TRAFD1, NRG1, KIAA1755, CDKN1C, IFT122, PTPN13, UBE2E2, STK24, FAM110B, NDRG1, EDA2R, TENM4, FOS, SMARCD3, PHLDA3, TGFBR3, NR1D2, AGT, PDCD1LG2, CDYL2, MFAP5, SEMA5A, ELOVL5, LGR4, CKAP2L, STOX1, GATA6, STMN3, FAP, ABCC1, PRRG1, YIPF2, LMCD1, MYADM, ATF4, SCAP, PLEKHA2, ETV1, TP53I11, NIT2, LRP1, PLCL1, CNTN1, EXOSC10, ADAMTS10, DTX4, C10orf105, ST3GAL5, SLC19A2, MBNL2, STC1, C9orf72, IL4R, ENOX1, EYA2, MAF, GGH, CDKL1, ITGA5, ECHDC1, SIPA1L2, RASSF2, GFRA1, LEP, EOGT, ROBO3, CRABP2, ANO1, GLCE, NEK11, MLPH, MSI2, OXTR, TMTC2, ANLN, THOC2, INHBB, TNFAIP2, COPS8, ARMC8, NEXN, CACFD1, ADCY3, APPL2, EMX2, SLC7A1, TMX1, PLA2G5, ITSN1, TULP4, FOXO1, MID1IP1, GADD45B, MPHOSPH6, GMFB, VLDLR, NDC1, ARHGDIB, COL7A1, SYNGAP1, SDK1, CERT1, OLAH, GPX3, PTGR1, PTCH2, HECTD3, RGS22, KITLG, ACLY, PLAGL1, AFAP1L1, RHOB, PLD1, MBP, UBE2V2, CD96, SFRP4, SAA1, PRUNE2, SNX9, MGP, OMD, BMP2, TPCN1, PTGS2, DCN, CITED2, EMP2, LAMA5, ABCA7, SLC1A1, GBP2, CHST2, CXCL8, ZBTB12, ANXA2, SSB, SLC9A9, DRD1, CELSR2, AFAP1, TFPI2, ITGBL1, SERPING1, SLC2A10, RTL10, EHBP1, PTPRK, TMOD1, MPLKIP, TMEM131L, TNIP1, CDK14, THBD, AMOT, TP53BP1, SEPTIN5, ZHX2, TRIP10, IGSF10, PLAU, MDGA1, THY1, NEK10, TPBG, NAMPT, ANKMY2, LRRC17, FTSJ3, FMNL1, KBTBD11, SLC4A7, PPM1F, DSEL, LYST, CENPF, DMGDH, DAG1, TMEM164, RHOBTB2, GM2A, NFIL3, F2RL1, ECE1, BDKRB1, LOXL2, NLGN2, SH3BP5, SLC41A2, CCDC69, RASA1, RTN3, ANKH, SLC7A11, ZNF668, TBC1D4, MRPS6, MMP7, ZFYVE26, CARD10, RGL1, SLC26A11, SEC22C, CDH6, OSBPL3, GRIA3, MARK1, DDI2, SORBS2, TSPYL2, RCN2, REPS2, TLE3, COBLL1, RDH10, SCN2A, CFB, PLCL2, CEMIP, RBP1, TUBE1, DCAF13, MCM4, SEMA6A, DIAPH2, MAP2, CHI3L2, GPR153, LSP1, STEAP4, PARP9, SLPI, KCNK15, PSAT1, ELOVL3, NTRK3, SLC39A8, PIK3IP1, PGF, TRIM35, CLIC6, KRT19, RCBTB2, PODN, AKR1B10, FNBP1L, KIAA1217, TEF, UBASH3B, POU6F1, LRIG1, SCN9A, MAP1A, ZNF106, NUDT4, TOGARAM2, TALDO1, WNT5B, ADAM19, NIPSNAP1, HSD11B1, PKIA, GABARAPL1, TCIM, PLCXD3, SLC12A2, LMO4, AKNA, SERPINH1, RRAS2, GCHFR, LTBP4, GLUL, EPHA2, YARS1, ELOVL2, TENT5C, LITAF, TCEA3, BLTP3A, RC3H2, EGLN3, GPRC5B, SLC25A32, PTGIS, CNN1, C17orf107, PHLDB2, PIP, CBR4, PLXNA1, MMP19, ESCO2, TMEM150A, STEAP3, FLNB, NUDCD2, CYCS, SBF1, MMP16, TRIM45, RRP9, SLC16A4, NCAPG2, PCSK6, CDH11, ATP6V0E1, CRYAB, APOD, CHLSN, ETS2, ALDH4A1, DNAJC6, GTPBP4, PLEKHH2, CCDC71L, SLIT2, SARS1, MSC, WIPF1, GBP4, HSPB1, KCNG1, GALNT5, ANG, LYPD1, FAIM2, CTBP1, SLC1A2, ARHGAP17, TCEA1, CDH10, FAT1, PTPA, EDNRA, SEMA3D, PRKCE, ABCA10, C14orf132, STEAP1B, SLC7A8, CCN3, ANGPTL5, ADA2, LDHA, STK32B, KNSTRN, KIF14, CMKLR2, MRC2, SPART, SHISAL1, PCDH7, SETD1A, FRYL, DBN1, CIBAR1, PDE3A, TMT1A, GBE1, CD302, COL15A1, TANC2, IL16, LYNX1, NMT2, STXBP4, CCT8, CDKN1A, GXYLT1, MAN1B1, STK17B, ETS1, BIRC5, DENND6A, LRRN4CL, HLX, NAV3, BCL3, FMO3, XYLT1, MYEF2, PLA2G4C, HLA-E, LRP8, IGFBP2, NFKBIL1, DDAH1, ZFP64, LIMA1, CXCL12, NXPH4, CSGALNACT1, DEPP1, CHD9, NRP2, BCAP31, PLK3, UNC5B, ZBTB22, KIF11, MAPRE2, EEIG2, KANK1, TEX2, MCL1, AFF3, SHC3, EIF4EBP2, LONP1, FSTL1, PALLD, PDK4, HIP1, GUCY1A2, EPB41, EGR2, MORF4L2, SERPINE1, CBFA2T2, CHCHD7, CES2, PPP1R3C, DHRS3, C4B, GBP3, MAST4, PHACTR1, PCDH9, PNPLA8, PRPSAP1, ABCF2, ATP1B3, DBP, COLEC12, GTPBP2, F10, ABCA3, FRMD6, UHMK1, MAMSTR, DNMBP, GNG11, NRSN2, IRS2, SAT1, SH3PXD2B, EMILIN1, DACT1, TMEM86A, SCPEP1, UBE2D4, SOAT1, PTTG1, NSD2, NQO1, EGR3, IGFBP3, CIC, ZNF219, ZMIZ2, ATP10A, ADGRB2, CDO1, TOP2A, NTRK2, PCSK5, KCNJ8, ECHDC2, RAI1, SSC5D, USP33, ANGPTL2, CDK1, AMOTL1, UBIAD1, ZBED3, HINT3, C1QTNF7, JUN, IARS1, ZNF667, RGS4, PYGB, ENPP1, PAQR3, SORBS1, CST3, MAP3K8, IGFBP6, PSG1, ATOH8, DBNL, ARHGEF2, ARL4C, FRMD4A, CFI, JAG1, SLC1A3, PHC2, STRAP, SMIM43, ID1, WDR19, XPOT, AJUBA, SGIP1, MEST, SLC35F5, SLC43A2, RGMB, PRICKLE1, VTN, CCND3, STIM1, CD82, INHBA, TOM1L1, TSPAN5, IGF2BP3, RASGRP1, CARD6, PER3, SCCPDH, PLA2G4A, FKBP5, SUSD2, ENO1, PRKD1, COX11, ITGB4, RALA, ASB5, HSD3B7, APCDD1, REV3L, BNC2, SLC9A7, HPSE, GARRE1, SEL1L, CLDN7, ZNF438, FLRT3, SAMD5, AR, NUDT16, SYT12, BRCA1, PDLIM5, GALNT16, GPD2, ADAMTSL4, DOCK1, CENPU, FADS2, ADAMTS14, COTL1, MX1, EPS8L2, SEMA3B, DDIT3, SEL1L3, RBBP7, BUB1B, EPHX1, IL11RA, IL6, GSR, GLDN, ZNF496, ASNS, PEAR1, CRYBG1, CXCL6, TNFSF11, TCTN3, ROCK2, C1orf21, DRAM1, BHLHE40, NR2F1, ABCC3, ALDH6A1, CNKSR2, TACC2, ACKR3, STXBP6, PMP22, ANKRD11, KCNK6, ROBO1, GPR137B, CDCA2, CDC14B, MACF1, CAP2, LPAR6, STK3, MTERF3, ADIRF, LHFPL2, BNIP3, NTN1, CYBRD1, FBN2, BTG1, AKIRIN1, TNRC18, RRM2, CEP126, CD44, SDCBP, KLF13, VOPP1, JCAD, IRS1, GEM, ATP8B4, RELB, LIF, ABHD8, FMNL2, RCAN2, MOV10, SLC39A10, ARL10, LCORL, ALDH1A3, ROGDI, SLC38A1, PIK3C2B, MT1M, STC2, TIPE3, TXNDC15, ITGA6, ABCA1, FZD7, PER2, SRGN, UROD, NFYB, ITPKB, GPER1, BTN3A1, MGRN1, CREB3L1, C4A, LIPA, ARPC1B, EMC10, CTSC, STARD7, SULT1B1, FHAD1, DHTKD1, CLSTN2, GCNT1, FZD6, ANXA6, COL8A1, CFLAR, BLM, SAMD12, TM2D1, BMPR1B, SPATA6, GLA, RAMP2, PPA1, PIK3R1, ENPP2, TRIM14, GFPT2, RIN3, PDE1C, GSDMD, TMEM184C, RIN1, UCHL1, ADI1, ANPEP, ATP6V0E2, HS6ST1, IER2, SVEP1, MYOC, CSPG4, NKD1, ITGA7, GREM1, KANSL1L, MYLK, AGRN, PAG1, JADE1, IL33, PXDC1, PLTP, SGSM2, GUCY1B1, LRRC32, WDFY2, TPD52L1, NOP2, PRDX1, NUPR1, CREB5, DCUN1D3, KRT18, EPB41L2, ELF1, HSBP1, SOCS2, STOM, TMEM217, SULF2, WASHC4, SAMD3, BCL6, TP53, SALL1, NCOR2, OBSCN, SGCB, PLEKHA4, WASF3, TIMP3, CRACD, MEGF9, HNRNPAB, CAV1, KCNN4, PIMREG, LDLR, SOCS5, GALNT12, DDX21, DERA, PKD1, EXOC7, LGALS3BP, SMOC2, PKNOX2, ADCY9, KCNC4, FAM20A, FANCI, ST6GALNAC5, ALG2, CORIN, SLC25A27, MEGF6, ANK1, NAP1L1, GXYLT2, CCDC102B, ZFP36, SPATS2L, NEGR1, SMURF2, ENTPD1, NDC80, CDH20, GGT5, DPP4, NCOA3, TMEM26, TIPARP, PRR5L, PGD, C15orf62, TRERF1, LPCAT3, CDC42EP2, TRAM2, PID1, ANKRD28, CSDC2, CREG1, OSBPL10, SLC44A2, SGO2, ARHGAP31, ZC3H12C, TXN, HIF3A, IL1RAP, IRAK3, CABCOCO1, PON2, C1GALT1, QSOX1, TXNRD1, MITF, CYS1, COL14A1, CDCP1, WIPI1, BGN, TRIM69, CACNB2, PTPN18, EMC3, CDC6, C6, TRAK2, POSTN, RTN2, COL1A1, KCNIP3, TSC22D3, WARS1, SSBP4, PLXDC2, ZMYM3, PSD4, UGP2, MARCKSL1, ERRFI1, NRCAM, ARL6IP5, SMAD1, RALY, GNPTAB, IGF2, CHAC2, RANBP3L, WBP1L, RHOU, PRKAA1, PDGFD, MMP1, WDR77, SLC2A4RG, TET3, LTV1, VCAN, ITPR1, SEZ6L, RMDN2, RAB30, SHMT2
Column: media-1.xlsx-SuppTable6_SC2Days_HighConfDEGs-ID

Paper: PMC12776393 (part 1 of 3)
